Paper: PMC10082821
Gene lists read by software from the paper's tables and supplementary files (Rummagene). Names were converted to human gene symbols, whatever the organism studied; row order is not kept.

Column: 41419_2023_5755_MOESM1_ESM.docx-1-Gene
Caption: operated according to the kit instructions. The primer sequences are listed in Supplementary Table **S8**  supplemental material
Genes (16): CNTNAP2, ZFYVE28, TTC34, TMEM114, LYPD8, HIVEP3, DYSF, CSF2RA, TPO, CTNND2, KAZN, DLGAP2, PTPRN2, CAMTA1, CDH4, TAFA5

Column: 41419_2023_5755_MOESM1_ESM.docx-3-Gene
Caption: operated according to the kit instructions. The primer sequences are listed in Supplementary Table **S8**  supplemental material
Genes (7): DLGAP2, MTUS2, PRDM16, PTPRN2, SLC45A2, HIVEP3, GRK5

Column: 41419_2023_5755_MOESM1_ESM.docx-4-Up-regulated_eccDNAs_in_NSCLC_cells
Caption: operated according to the kit instructions. The primer sequences are listed in Supplementary Table **S8**  supplemental material
Genes (8): NRG2, NNT, TMEM242, REV1, PLCG2, CEP85L, ZNF385B, MYBL2

Column: 41419_2023_5755_MOESM1_ESM.docx-4-Down-regulated_eccDNAs_in_NSCLC_cells
Caption: operated according to the kit instructions. The primer sequences are listed in Supplementary Table **S8**  supplemental material
Genes (9): PRDM16, SPACA9, LMNTD1, ADARB2, TTC34, ADAMTS17, MUC2, NTM, WWP2

Column: 41419_2023_5755_MOESM1_ESM.docx-7-Name
Caption: operated according to the kit instructions. The primer sequences are listed in Supplementary Table **S8**  supplemental material
Genes (26): ALDH1A1, MT-ND4L, PKM, MT-ND2, MT-CO1, CDH1, MT-ATP6, COX4I1, ACLY, MT-ND3, MT-ND1, FASN, PDK1, MT-ATP8, MT-CO3, CDH2, MT-ND5, VIM, LDHA, MT-CYB, GAPDH, MT-CO2, NRG2, MT-ND4, MT-ND6, PLCG2
